Source: Rummagene, which extracts columns of genes from supplementary tables. Genes are given as human symbols even where the study used another organism, and not in the table's order.

Genes (17): RHOF, RAC1, RAC3, RND1, RHOU, RND3, RHOG, RHOA, RHOQ, RHOBTB2, CDC42, RHOBTB1, RND2, RAC2, RHOH, RHOC, RHOV
Column: ukmss-40452.nxml--gene
Caption: the Rho genes correlated with the expression of DELTEX1 using a Spearman Rank test (**Table 3**)  Association between relative Rho gene expression and DELTEX-1 levels in T-ALLDELTEX-1 mRNA expression was analysed by quantitative PCR, and GAPDH-normalised dCT values were used to test for correlation between Rho gene and DELTEX-1 expression using a Spearman Rank correlation test;RHOHRHOBTB1RHOBTB2RHOARHOCRAC1RAC2RAC3RHOGCDC42RHOQRND1RHOURHOFRHOVRND2RND3

Paper: PMC3378627
